Paper: PMC10940700
Gene lists read by software from the paper's tables and supplementary files (Rummagene). Names were converted to human gene symbols, whatever the organism studied; row order is not kept.

Column: 41598_2023_46983_MOESM3_ESM.docx-2-Nearest_gene
Genes (42): ADCY5 ANKRD10 ANKRD55 ANKS1A ATF7IP CEP68 CPEB4 CSF1 DMRTA2 DNM3 DOK7 EBF1 EYA1 EYA2 FAM13A INSR IRS1 ITPR2 KLF14 KLHL18 L3MBTL3 LIPG LPL MACF1 MACROD1 MAP2K7 MCC MEOX2 MSL2 MYO1F NRBF2 PDGFC PEPD PIK3R1 PLA2G6 PPP1R3B RSPO3 STIMATE-MUSTN1 TNFAIP8 TRIB1 USP37 ZMYND15

Column: 41598_2023_46983_MOESM3_ESM.docx-3-Nearest_gene
Genes (41): ADCY5 ANKRD10 ANKRD55 ANKS1A ATF7IP CEP68 CPEB4 CSF1 DMRTA2 DNM3 DOK7 EBF1 EYA1 EYA2 FAM13A INSR IRS1 ITPR2 KLF14 KLHL18 L3MBTL3 LIPG MACF1 MACROD1 MAP2K7 MCC MEOX2 MSL2 MYO1F NRBF2 PDGFC PEPD PIK3R1 PLA2G6 PPP1R3B RSPO3 STIMATE-MUSTN1 TNFAIP8 TRIB1 USP37 ZMYND15

Column: 41598_2023_46983_MOESM3_ESM.docx-4-Nearest_gene
Genes (22): ADCY5 ANKRD10 ANKS1A ATF7IP CEP68 CPEB4 CSF1 DMRTA2 DNM3 EBF1 EYA1 EYA2 ITPR2 L3MBTL3 MACROD1 MCC MEOX2 PDGFC PIK3R1 TNFAIP8 USP37 ZMYND15

Column: 41598_2023_46983_MOESM3_ESM.docx-5-Nearest_gene
Genes (36): ANKRD10 ANKRD55 ANKS1A ATF7IP CEP68 CSF1 DMRTA2 DNM3 DOK7 EBF1 EYA1 EYA2 FAM13A INSR ITPR2 KLF14 KLHL18 L3MBTL3 LIPG LPL MACF1 MAP2K7 MCC MEOX2 MYO1F NRBF2 PDGFC PEPD PIK3R1 PLA2G6 PPP1R3B RSPO3 STIMATE-MUSTN1 TNFAIP8 TRIB1 ZMYND15
